Paper: PMC9355577
Gene lists read by software from the paper's tables and supplementary files (Rummagene). Names were converted to human gene symbols, whatever the organism studied; row order is not kept.

Column: fmicb-13-955603.nxml--Target
Caption: The data discussed above and summarized in **Table 1**  Overview of cellular functions regulated by EBV proteins and miRNAsTLR2TLR9RIG-INLRP3TRIM25TRAF6IRAK2NEMOIKKαIKKβNF-κBIRF3IRF7IFNAR1IFNAR2JAK1JAK2TYK2STAT1STAT2STAT3IRF9IL-6M-CSFTGFβ1IFN-γIL-2TNF-αLT-αIFN-βIL-1RTRAF2CBPPCNAhsa-miR-21hsa-miR-146aNKG2DMICB
Genes (25): TYK2 STAT3 NLRP3 IRF9 IKBKG STAT2 IL6 IRF3 JAK1 MICB TLR9 RIGI TRIM25 IFNAR1 IRAK2 PCNA KLRK1 TLR2 TRAF2 TRAF6 IL2 STAT1 IRF7 IFNAR2 JAK2
